Paper: PMC11369205
Source: Rummagene, which extracts columns of genes from supplementary tables. Genes are given as human symbols even where the study used another organism, and not in the table's order.

Column: JCMM-28-e70051-s001.docx-2-Table_S3_Primer_sequences_used_for_qRT-PCR
Genes (8): ACAN, COL2A1, GAPDH, LDHA, PGK1, SLC2A1, SOX9, UCHL1
